Paper: PMC4460222
Gene lists read by software from the paper's tables and supplementary files (Rummagene). Names were converted to human gene symbols, whatever the organism studied; row order is not kept.

Column: CG-16-183.nxml--Gene
Caption: **1**  Gene loci and disease-causing genes of non-syndromic syndactyly-HOXD13FBLN1GJA1LMBR1LRP4FGF16GREM1; FMN1
Genes (6): FBLN1, FGF16, GJA1, HOXD13, LMBR1, LRP4
